Paper: PMC10293239
Gene lists read by software from the paper's tables and supplementary files (Rummagene). Names were converted to human gene symbols, whatever the organism studied; row order is not kept.

Column: 41467_2023_39530_MOESM6_ESM.xlsx-Figure_2D-Figure_2D
Genes (1388): A2ML1 ABCA3 ABCA6 ABCC9 ABI2 ABL1 ABTB3 ACAA2 ACACB ACER1 ACOT1 ACOT8 ACOX2 ACSBG1 ACTA2 ACTBL2 ACTG2 ACTN2 ACTRT1 ADAMTS19 ADAMTS5 ADAMTSL1 ADAMTSL3 ADARB1 ADCY5 ADCY9 ADCYAP1R1 ADD1 ADGRA2 ADH5 ADRB1 AEBP1 AFAP1 AFF3 AGAP1 AGO1 AGO3 AGTR1 AIF1L AK5 AKAP11 AKAP12 AKAP6 AKAP7 AKR1E2 AKT3 ALDH1A2 ALDH1B1 ALK ALOX12 ALOX15B ALPK3 AMN AMOTL1 AMY1C ANAPC16 ANGPT1 ANGPTL1 ANGPTL7 ANK2 ANKDD1A ANKRD27 ANKRD40 ANKRD53 ANKS1B ANO6 ANTXR1 ANTXR2 ANXA1 ANXA13 ANXA6 ANXA8 ANXA8L1 AOC3 AP1S2 APBB1 APBB2 APC APOB APOBEC1 AQP1 AQP3 ARHGAP36 ARHGAP6 ARHGEF17 ARHGEF25 ARHGEF26 ARHGEF40 ARHGEF9 ARIH1 ARIH2 ARL3 ARMCX1 ARMCX4 ARMH4 ARPP19 ASB1 ASB16 ASB2 ASB5 ASPA ASPG ATG9B ATL1 ATL2 ATN1 ATOH8 ATP10A ATP1A2 ATP1B2 ATP2A2 ATP2B4 ATP6V1G2 ATXN10 AUTS2 AXL BACE1 BAG2 BAHCC1 BARX2 BBOX1 BBS4 BBX BCHE BCLAF3 BEND5 BHMT2 BMERB1 BMPR1A BNC2 BNIPL BPNT2 BRD3OS BRWD1 BTC C14orf132 C19orf33 C1QTNF2 C1QTNF7 C3orf18 C3orf70 C5orf24 C6orf132 C7 C8orf58 C8orf88 CA14 CAB39L CABP7 CACNA1C CACNA2D1 CACNB1 CACNB2 CADM2 CALCOCO1 CALCOCO2 CALD1 CALM1 CAMK2A CAMK2G CAND2 CAP2 CAPRIN2 CAPZB CARF CARTPT CASQ1 CASQ2 CAV2 CAVIN1 CBR4 CBX6 CBX7 CC2D2A CCDC102A CCDC107 CCDC112 CCDC136 CCDC158 CCDC169 CCDC40 CCDC50 CCDC69 CCDC91 CCDC92 CCN5 CCSER2 CD34 CD81 CDA CDC42EP3 CDH16 CDH19 CDH23 CDK11B CDK7 CDK8 CDKL3 CDON CDS2 CELF2 CELSR1 CEP112 CEP126 CEP70 CERS4 CES2 CETN2 CFAP126 CFAP299 CFAP36 CFL2 CHD5 CHIC1 CHMP3 CHN1 CHRDL1 CHRM3 CHRNA3 CIBAR1 CIMAP2 CIMAP3 CISD1 CKB CLASP1 CLASP2 CLDN17 CLIC3 CLIC4 CLIP3 CLMP CMTM5 CMYA5 CNFN CNGA3 CNGA4 CNKSR2 CNN1 CNOT4 CNRIP1 CNTN1 CNTNAP3 CNTNAP4 COBL COL12A1 COL13A1 COL21A1 COL24A1 COL4A2 COL4A5 COL4A6 COL6A2 COPZ2 COQ9 CORO1C CORO2B COX20 COX7A1 COXFA4L2 CPA4 CPED1 CPLANE1 CPXM2 CRABP2 CRBN CRCT1 CREBRF CRTAP CRTC3 CRYBG1 CRYBG2 CRYZL1 CSDE1 CSGALNACT1 CSPG4 CSRNP2 CSRP1 CST6 CSTA CSTB CTNNA3 CTNNBIP1 CTSV CTXN1 CUEDC1 CWC27 CXXC4 CYB5D1 CYP2J2 CYP46A1 CYP4F22 CYS1 CYSLTR1 CYSRT1 CZIB DAAM2 DACT3 DAND5 DAPK3 DAPL1 DARS1 DBNDD2 DCD DCLK2 DCT DCUN1D4 DDHD2 DDIT4L DDR2 DEGS2 DENND2A DENND2C DENND5A DES DGKB DGKG DHRS1 DIP2C DIXDC1 DLC1 DLG2 DLGAP4 DMD DMGDH DMKN DMPK DMTN DNAAF11 DNAAF9 DNAJB5 DNAJC15 DNAJC18 DNAJC27 DNALI1 DNM1L DOCK1 DOCK3 DOCK6 DORIP1 DPYSL3 DSC3 DSG3 DSP DSTN DTNA DTX3 DUOX1 DUOXA1 DUSP3 DYNC1LI2 DYNC2I1 DYNLL1 DYNLT3 DYSF DZIP1 EBF4 ECM1 ECM2 ECPAS ECRG4 EDA2R EFEMP2 EGFLAM EHD2 EHD3 EID3 EIF4E3 ELAVL3 ELOVL1 EMILIN1 EML1 EMP2 ENAH ENDOU ENO2 ENOX1 ENPP1 EOGT EOLA2 EPDR1 EPGN EPHA7 EPHX4 EPM2A EPS8L1 ERCC6L2 ESPL1 ESYT1 EVPL EVPLL EXOG EZH1 F8 FAM120B FAM124A FAM13B FAM13C FAM163B FAM168B FAM184A FAM194C FAM204A FAM20B FAM216A FAM229B FAM25A FAT4 FAXC FAXDC2 FBN1 FBXL22 FBXL7 FBXO30 FBXO32 FDXR FEM1C FERMT2 FEZ2 FGF12 FGF13 FGF2 FGF5 FGFBP1 FGFR1 FHIP1A FHL1 FHOD3 FILIP1 FKBP7 FLG FLNA FLNC FMN2 FNBP1 FNDC1 FNDC5 FOXF1 FOXF2 FOXP2 FRRS1L FSTL5 FUBP3 FUNDC2 FUT7 FXYD1 FXYD6 FYCO1 FZD3 FZD7 GAB1 GABBR1 GABRA5 GADL1 GAL GALNT16 GALNT17 GAS6 GCFC2 GDAP2 GDF10 GDNF GET1-SH3BGR GFOD2 GFRA3 GHR GIPC3 GJB2 GJB5 GJB6 GJC2 GKAP1 GLIPR2 GLP2R GLTP GNA11 GNA15 GNAQ GNG11 GNG3 GNG7 GNL1 GNPDA2 GPATCH2L GPATCH3 GPC4 GPCPD1 GPM6A GPM6B GPR135 GPR157 GPR15LG GPR161 GPR20 GPRASP1 GPRASP2 GPRASP3 GRB14 GRHL1 GRHL3 GRIK3 GRK3 GRPEL2 GRPR GSC2 GTF2IRD2 GYG1 GYPC GYS2 HABP4 HACD1 HACD4 HAND2 HCFC1R1 HCFC2 HECTD2 HEPH HES2 HES5 HIF3A HIPK3 HLF HMCN1 HMG20B HMGCLL1 HMHB1 HNRNPA1L3 HNRNPLL HOGA1 HOPX HOXA4 HPSE2 HS3ST6 HSD17B10 HSPB2 HSPB6 HSPB7 HSPG2 HTR2B IAH1 ICA1L IFT38 IGF2BP3 IGIP IGSF9B IHO1 IL17D IL18 IL1RAPL1 IL1RN IL20RB IL34 IL36A ILDR2 ILK IMP3 INHBA INMT INPP5A IPO5 IQCF1 ISLR ISOC1 ITGA1 ITGA5 ITGA7 ITGA9 ITGB1 ITPK1 ITPKB ITPR1 ITSN1 IVL JAM2 JAM3 JCAD JHY JMJD7-PLA2G4B JMY JPH2 JPH4 JUP KANSL3 KATNAL1 KBTBD11 KBTBD12 KCNA7 KCNAB1 KCNB1 KCNB2 KCNE1 KCNE4 KCNH2 KCNJ3 KCNJ8 KCNK7 KCNMA1 KCNMB4 KCNQ3 KCNQ4 KCTD7 KERA KHDRBS3 KIAA0753 KIAA1614 KIDINS220 KIF3C KIF5A KIF5B KIF5C KIF6 KIF7 KIRREL3 KLC3 KLF11 KLF7 KLHL15 KLHL30 KLHL42 KLHL5 KLK13 KRT14 KRT32 KRT5 KRT78 L1CAM LAD1 LAMA4 LAMB1 LAMB2 LAMC1 LATS2 LCAT LDB3 LDLRAD2 LDLRAD4 LHFPL6 LIMCH1 LIMS2 LIX1L LMO1 LMO3 LMOD1 LMOD3 LOC102723475 LONRF1 LONRF2 LPP LRCH2 LRP2BP LRP3 LRRC34 LRRC49 LRRC4C LRRFIP1 LRRN2 LRRTM1 LRRTM3 LRRTM4 LSM11 LY6D LYL1 LYNX1 LYPD3 LYVE1 LZTS2 MAB21L4 MACF1 MAEL MAF1 MAGI2 MAL MALL MAMDC2 MAOB MAP1A MAP1B MAP4 MAP6 MAP7D3 MAPK13 MAPK4 MARCHF8 MARVELD1 MAST2 MATN2 MBD5 MCAM MECP2 MED28 MEF2A MEF2D MEIS1 MEIS2 METTL22 METTL24 MFN2 MFSD2B MGARP MGAT4C MICAL2 MICU3 MID2 MINDY2 MINDY3 MITF MKX MLXIP MMD MMGT1 MN1 MOAP1 MOB1B MOB2 MOCS1 MOCS2 MORN5 MOS MPDZ MPHOSPH8 MPP2 MPZ MRGPRF MROH7 MRPL19 MSANTD1 MSANTD4 MSRB2 MSRB3 MTCL1 MTCL2 MTFR1L MTMR9 MTPN MTR MTTP MTURN MTUS2 MTX3 MUC21 MXI1 MXRA7 MYL3 MYL9 MYLK MYO16 MYO9A MYOCD MYOM1 MYOM2 MYOT MYPN NAA30 NAALADL1 NACAD NACC2 NAP1L3 NAPB NAV3 NBN NCALD NCAM1 NCCRP1 NCS1 NDUFAF4 NDUFAF5 NDUFB5 NDUFS1 NECAB1 NECTIN1 NEDD4 NEFH NEGR1 NEK1 NEK7 NES NEXN NFASC NFATC4 NFIC NHLRC2 NHSL2 NIBAN1 NIBAN2 NID1 NIPSNAP3B NKAPL NKD1 NKIRAS1 NKX3-2 NLGN1 NME4 NMNAT3 NMU NOC3L NOL7 NOTCH3 NOVA1 NPAS3 NPHP1 NPR2 NPTX1 NPTXR NPY NR2C1 NR3C1 NRBP2 NRK NRN1 NRP2 NRXN1 NRXN3 NT5DC3 NT5M NTN1 NUDT10 NUDT16 NUDT3 NUDT6 NUTF2 NXPH3 OBSL1 OCRL OLFM3 OLFML2A OPTN OR4S1 OSBPL5 OSGIN2 OSTF1 OTOGL PABPC5 PADI1 PAIP2 PAQR3 PARD3B PARM1 PARVA PAWR PAX9 PBX1 PBXIP1 PCDH20 PCDH7 PCDH9 PCDHAC1 PCDHB12 PCDHB15 PCDHGA1 PCM1 PCMTD1 PCNP PCP4 PCSK2 PCSK7 PCYT1B PDE1C PDE3A PDE4D PDE4DIP PDE5A PDK3 PDLIM3 PDLIM7 PDS5B PDZD4 PDZRN3 PDZRN4 PEAK1 PELI3 PELO PERM1 PFKM PGLYRP3 PGM5 PGR PHF20 PHOX2A PHOX2B PHYHIPL PIAS2 PID1 PIK3R1 PIP4P2 PIP5K1C PITPNC1 PITPNM2 PITX1 PJA2 PJVK PKD1 PKD1L1 PKD2 PKDCC PKIG PKP1 PKP3 PLA2G5 PLCB1 PLCB4 PLCL1 PLEKHG6 PLEKHH2 PLEKHM1 PLEKHN1 PLEKHO1 PLIN4 PLN PLP1 PLPP4 PLPP7 PLXNB3 PMPCB PNCK PNMA1 POPDC1 POPDC2 POU6F1 PPARGC1A PPL PPM1A PPM1L PPP1CB PPP1R12A PPP1R12B PPP1R12C PPP1R14A PPP1R21 PPP2R2C PPP2R2D PPP2R3C PPY PRAMEF33 PRDM2 PRDM5 PRDM6 PRDM8 PRELP PREPL PREX2 PRICKLE2 PRIMA1 PRKAA2 PRKAG2 PRKAR2B PRKCA PRKG1 PRKG2 PRKN PRMT2 PRPH PRRT2 PRSS27 PRSS3 PRUNE2 PSD PSIP1 PTBP2 PTCHD1 PTGER3 PTGES3L-AARSD1 PTGIS PTGS1 PTMS PTPN11 PTPN21 PURA PYGB PYGO1 PYM1 QKI QPRT RAB11FIP3 RAB12 RAB23 RAB34 RAB38 RAB6B RAB9B RABGAP1 RABGAP1L RAET1G RAI2 RANBP9 RAP1A RAPGEF2 RARB RARG RASA3 RASD2 RASGRP2 RASL12 RASSF2 RASSF3 RASSF8 RAVER2 RBFOX2 RBFOX3 RBM24 RBM38 RBM4 RBM41 RBMS2 RBMS3 RBPMS RBPMS2 RDX REEP1 REEP2 REEP3 REEP4 RET REV3L RFTN1 RGMB RGS4 RGS9 RHEB RHOBTB2 RHOD RHOJ RIC3 RIC8B RILPL1 RIMKLB RIMS1 RIMS3 RND2 RNF130 RNF150 RNF19A RNF214 RNF216 RNF222 RNF38 RO60 ROCK2 ROR2 RPL14 RPS6KA2 RPS6KB2 RPS6KL1 RPTOR RRAS RSU1 RTL3 RTL5 RTN1 RTN2 RUNX1T1 RXRG RYR2 RYR3 S100A10 S100A11 S100A14 S100A16 S100A8 S100B S1PR3 SACK1C SACS SALL2 SAMD4A SAP18 SARNP SBK3 SBSN SCEL SCHIP1 SCMH1 SCN4B SCN7A SCUBE1 SCUBE3 SDC3 SDHC SDR9C7 SEC23A SELENOM SELENOW SEMA3A SEMA3E SEMA4A SEMA4C SEPTIN4 SEPTIN7 SERGEF SERINC1 SERPINB1 SERPINB2 SERPINB5 SESTD1 SETBP1 SFI1 SFN SFT2D2 SGCA SGCB SGCD SGCG SGIP1 SGMS2 SGTB SH3BGRL SHISAL1 SIRT7 SLC12A4 SLC16A6 SLC16A9 SLC20A2 SLC25A12 SLC25A23 SLC25A30 SLC25A4 SLC25A53 SLC27A4 SLC2A4 SLC35B4 SLC35D2 SLC35F1 SLC37A2 SLC38A1 SLC39A13 SLC39A2 SLC45A1 SLC4A3 SLC5A7 SLC61A1 SLC7A10 SLC7A14 SLC8A1 SLC8A2 SLIT2 SLITRK3 SLMAP SLN SLPI SLURP1 SMAD9 SMIM10 SMOC2 SMPX SMTN SMYD1 SMYD3 SNAP91 SNAPC3 SNPH SNX1 SOBP SOCS5 SORBS1 SORCS1 SP4 SPACA6 SPARCL1 SPART SPATA4 SPATA7 SPEG SPINK5 SPINK7 SPIRE1 SPMIP5 SPMIP6 SPNS2 SPOP SPRR1B SPSB1 SPTBN1 SPTBN2 SRF SRR SSBP2 SSPN ST3GAL2 ST8SIA1 STARD13 STARD9 STAT5A STAT5B STK33 STK38L STON1 STON1-GTF2A1L STRN3 STUM STX16 STX2 STX7 STXBP4 SUPT6H SVIL SYDE1 SYDE2 SYNC SYNE1 SYNJ2 SYNJ2BP-COX16 SYNM SYNPO2 SYNPO2L SYT11 TACC1 TACR2 TAF9B TAGLN TBC1D1 TBCEL TBL1X TBX5 TBXA2R TCEAL1 TCEAL2 TCEAL4 TCEAL7 TCF7L1 TCP11L1 TEAD2 TECPR2 TENM1 TENM3 TFDP2 TGFB1I1 TGFB2 TGFBR3 TGM1 TGM2 TGM3 THAP1 THAP2 TIAM1 TIMM10B TLE5 TLN1 TMEM108 TMEM154 TMEM170B TMEM200B TMEM245 TMEM25 TMEM252 TMEM254 TMEM40 TMEM47 TMEM63C TMEM64 TMEM79 TMEM8B TMOD1 TMOD2 TMOD4 TMX4 TNFSF12 TNIK TNRC18 TNRC6B TNS1 TNS2 TOM1 TOX4 TP53I3 TPBG TPM1 TPM2 TPRG1 TPSG1 TRAF5 TRAK2 TRIB3 TRIM29 TRMT61A TRPC1 TRPC6 TSHZ3 TSPAN18 TSPAN2 TSPYL2 TSPYL5 TSTD2 TTBK2 TTC23 TTC28 TTC7B TTC8 TTLL11 TTLL7 TUB TUBA1A TUBA1C TUBA3C TUBA4A TUBB4A TXLNB TYRO3 UBE2D4 UBE3A UBXN10 UIMC1 ULBP2 UPK3B USH1G USP12 USP44 USP47 USP51 USP6NL UTP23 VAMP4 VAPA VCF2 VCL VEGFB VEZF1 VGLL3 VIP VMAC VSIG10L VSIG10L2 VSTM4 VWA8 WBP4 WDPCP WDR33 WFS1 WLS WNK2 WNT5B WSCD2 XG XKR4 YAF2 YBX2 YOD1 YPEL1 YPEL5 YTHDF3 ZBED2 ZBTB16 ZBTB37 ZBTB8A ZC3H6 ZC4H2 ZCCHC12 ZCCHC24 ZDHHC15 ZDHHC17 ZEB1 ZER1 ZFHX4 ZFP2 ZFPM2 ZFTA ZHX3 ZIK1 ZMYND11 ZNF106 ZNF135 ZNF154 ZNF185 ZNF248 ZNF280A ZNF280D ZNF354C ZNF358 ZNF365 ZNF382 ZNF415 ZNF438 ZNF470 ZNF471 ZNF483 ZNF501 ZNF516 ZNF532 ZNF570 ZNF577 ZNF585A ZNF585B ZNF593 ZNF614 ZNF677 ZNF705A ZNF750 ZNF770 ZNF835 ZNF853 ZYG11B

Column: 41467_2023_39530_MOESM6_ESM.xlsx-Figure_2D-Unnamed_2
Genes (291): ABCC3 ABHD14A-ACY1 ABHD17C ABHD3 ABRACL ADAT3 ADPGK AGMAT AKR1B10 AKR1B15 ANKEF1 AP1G2 AP1M2 AP1S3 APH1A APPL2 ARMCX3 ARNT2 ARRDC1 ASF1B B3GNT6 BAIAP2 BAIAP2L1 BCAS1 BIK BRI3BP BSPRY BTN2A1 C16orf89 C1orf116 C1orf210 CAMSAP3 CANT1 CAPG CARD6 CARMIL1 CASP2 CCDC88C CCNA2 CCNB1 CD24 CDC50B CDCA8 CDCP1 CDH1 CDK1 CEACAM1 CEACAM5 CENPK CEP55 CGN CHMP4C CIAO2A CKMT2 COPG1 CORO2A CTAGE15 CXADR CXCL17 CYB561D2 CYP2C18 CYP2C8 CYP2C9 CYP2S1 CYP4X1 DDR1 DENND2D DHCR24 DSG2 DTL DUOX2 DUOXA2 DUS1L DUSP23 DUSP4 EFNA4 EGFL6 EHF ELF3 EPCAM EPHA7 EPHB3 ERMP1 ESCO2 ESRP1 ESRP2 EYA2 F11R F2RL1 FAM110A FAM3B FAM3D FERMT1 FOXA1 FRK FUT2 FXYD3 GALE GALNT3 GALNT5 GALNT7 GCC2 GCNT3 GFUS GLP2R GMIP GMNN GPD2 GPR155 GPT2 GPX2 GRAMD1C GRB7 GRHL2 H1-5 H2AC16 H2AZ2 H2BC7 H3C10 H3C11 H3C12 H3C4 H3C6 H3C7 H3C8 HADH HELLS HOOK1 HPDL ICA1 IGSF9 IRF6 IRX1 IRX2 IRX3 IRX5 ISCU ISG20 ITGAV ITGB4 ITGB6 ITGB7 JCHAIN JPT1 KCNK1 KDF1 KIF18B KLF5 KRT19 KRTCAP3 LAMB3 LCN2 LEF1 LIG1 LINGO4 LIPH LLGL2 LPAR2 LRATD2 LRRC1 LSR LY75 MACC1 MAD2L1 MAP7 MARF1 MARVELD2 MCM4 MCTP2 MELK MKI67 MOGS MPDU1 MTFP1 MTFR1L MYO19 MYO1D MYO5C NANS NEO1 NHERF1 NHSL3 NRAS NXT2 OCIAD2 OVOL2 PBK PBXIP1 PCLAF PDZK1IP1 PEBP4 PI4K2B PIGO PIK3C2G PITPNM1 PLAAT3 PLPP2 PLS1 POF1B PPFIBP2 PRAG1 PRR5 PRR5-ARHGAP8 PRSS16 PRSS8 PSCA PSD4 PTBP3 RAB27B RASEF RASSF10 RBM47 RCC2 RGMB RHBDL2 RIPK4 RNF14 RNPEP RPS27L RPS6KA1 RRBP1 RUMY4 S100P SACK1B SAPCD2 SCNN1A SDC1 SDCBP2 SEC61B SERINC2 SGPP2 SH2D3A SH3GL2 SH3RF2 SHTN1 SIAE SLAMF7 SLC1A5 SLC27A2 SLC2A11 SLC35A2 SLC35B1 SLC35F2 SLC39A11 SLC50A1 SLC5A1 SLC9C1 SOX21 SOX9 SPINT1 SPN SRSF9 SSR4 ST14 ST6GALNAC1 STXBP2 STYK1 SYK SYTL1 SYTL5 TAF10 TFCP2L1 TJP3 TLCD1 TLCD3A TMC4 TMED9 TMEM164 TMEM230 TMEM238 TMEM45B TMEM9B TMPRSS2 TMPRSS4 TOP2A TOR2A TPM3 TPX2 TRABD TSPAN13 TSPAN15 TTC39A VAMP8 VDR VSIG2 YDJC ZDHHC12 ZDHHC9 ZNF827 ZWILCH ZWINT
